Paper: PMC10793510
Source: Rummagene, which extracts columns of genes from supplementary tables. Genes are given as human symbols even where the study used another organism, and not in the table's order.

Column: media-2.xlsx-Table_1-Unnamed_2
Genes (5): AIF1, CD274, CD4, CD68, CD8A
